Paper: PMC11129431
Source: Rummagene, which extracts columns of genes from supplementary tables. Genes are given as human symbols even where the study used another organism, and not in the table's order.

Column: 12967_2024_5225_MOESM1_ESM.xlsx-Table_S8-Table_S8_FNDC3B_Interacting_Proteins_Identified_through_BioGRID_Database
Genes (53): SLCO1B3, ENTREP3, NDUFAB1, LARP4, ELAVL1, VIRMA, TRIM67, SPINT2, RBMS1, OR6T1, KLRG2, TMEM9B, TIAM1, CSK, FNDC3A, OR1M1, ZDHHC12, PCDH10, ZRANB1, FGF11, RIGI, FUS, TTN, TRIP13, MARCKS, PIGH, CENPH, STAU1, ESR2, CAMK2A, ERCC6, ESR1, RBFOX2, TOX4, NUP35, DISC1, SLC1A1, ADGRF5, MYC, RNF4, DAZL, ERI3, VAC14, PRRC2A, CAMK2D, G3BP1, FNDC3B, MVP, TRAF2, WWP1, TENT5A, RBM47, CAPN3

Column: 12967_2024_5225_MOESM1_ESM.xlsx-Table_S8-Unnamed_1
Genes (109): HSPA1A, YWHAZ, ERH, TPM3, NCK1, HNRNPD, CEMP1, BBS2, SPCS2, SPSB2, RAB1A, BRWD1, TXN, SYNCRIP, RPL28, RPS14, ABHD11, C22orf15, EIF5A2, TESMIN, KARS1, GTF2F1, MYL6, DSTN, POU6F2, TGM2, TUBGCP6, MBD3L1, NAGK, SPMIP10, SNRPD3, FUS, HSPH1, UBAP2, RPS3, RAB1B, EEF1E1, YPEL3, HSPA8, NCAM2, DAPL1, RAN, TRIM16, ACTMAP, USP54, PIK3R4, P4HB, TOX4, PC, MYH14, SUOX, PTMA, TEKT5, CAP1, ALB, BICRAL, TKT, L3MBTL3, UBA52, TRIM35, EGFR, RPL34, PSMA3, RPL15, REL, CDC42, TRIM42, HAPLN2, SOD1, ABHD8, HSPB1, POGZ, ENO1, PRKAA2, MCCD1, RPL12, RPL23, HNRNPK, PARP1, SUGT1, KLHDC7B, PKLR, ATP1A1, PPP6R2, RPS3A, AHNAK, HSPD1, ZMYND19, SPMIP5, GAS2L3, GOLT1B, ANXA2, CFL1, MBOAT7, PGK1, HSPA5, TRIP13, RPS6, RPL17, FNDC3B, KRTAP11-1, ATP5F1A, DUSP10, TUBB4A, RUSC1, STPG4, SRARP, ACTG1, TEPSIN
